Paper: PMC9554923
Gene lists read by software from the paper's tables and supplementary files (Rummagene). Names were converted to human gene symbols, whatever the organism studied; row order is not kept.

Column: fneur-13-948989.nxml--Unnamed_1
Caption: proxy SNP. The SNPs we used and their association with IAs are shown in **Table 1**  Characteristics of the single nucleotide polymorphisms used as instrumental variables for plasma homocysteine and their association with intracranial aneurysmMUTNOX4MMACHCGTPB10CBSMTRHNF1ACUBNMTHFRDPEP1
Genes (9): CBS CUBN DPEP1 HNF1A MMACHC MMUT MTHFR MTR NOX4
